Paper: PMC9822106 (part 144 of 178)
Source: Rummagene, which extracts columns of genes from supplementary tables. Genes are given as human symbols even where the study used another organism, and not in the table's order.

Column: pcbi.1010761.s009.xlsx-Fib_GEMs-V816
Genes (15): ABCB10, PPM1F, NCBP3, FHOD1, PI3, HSPH1, PYGO2, ATXN3, HYAL2, SH2D2A, SETD1B, PLPP5, CATSPER2, LYL1, ZNRF1

Column: pcbi.1010761.s009.xlsx-Fib_GEMs-V817
Genes (17): TENT4B, MPZL3, ACAA2, OSTM1, RPAP1, MAPK14, YJEFN3, CLMN, PDS5A, METRNL, SYS1, NAF1, ZNF451, ELK4, MEF2A, ZNF28, DZIP3

Column: pcbi.1010761.s009.xlsx-Fib_GEMs-V818
Genes (16): ZNF517, MTMR6, IFIT1, ZNF518A, PUM1, ZNF573, TLNRD1, TTYH3, BNC2, RAB3D, KCNQ1, RHCG, AP2B1, CCL5, TRIB3, SLA

Column: pcbi.1010761.s009.xlsx-Fib_GEMs-V819
Genes (18): PUM2, ORC4, RAB13, USP10, DHRS3, ID1, C11orf71, CCNK, RASSF6, AP1M1, APOA1, ZC3H7A, CUL3, EFR3A, DUSP6, PECAM1, XRCC4, PARD6B

Column: pcbi.1010761.s009.xlsx-Fib_GEMs-V820
Genes (17): SRF, ZNF589, CKM, DPYSL2, PPFIA1, SLK, SMAD7, STK11, AFF1, PSPC1, PHKG2, FCRLB, MICAL2, IL4R, KLRD1, BRD9, GPD2

Column: pcbi.1010761.s009.xlsx-Fib_GEMs-V821
Genes (15): BAMBI, RNF169, CCL4L2, LHPP, ARL4C, ASB1, CPSF2, POFUT4, IGHMBP2, CFL2, TRPM2, KAT8, NOMO1, EHBP1L1, CCDC186

Column: pcbi.1010761.s009.xlsx-Fib_GEMs-V822
Genes (18): NUDT19, UBQLN2, ZNF200, TGFB3, PTP4A3, AGAP6, TAOK1, CCDC142, CDKN2A, SECTM1, ZNF554, P4HTM, ZNF787, TSHZ2, ADH7, KIF5C, SOAT1, NHERF2

Column: pcbi.1010761.s009.xlsx-Fib_GEMs-V823
Genes (17): IRAK3, CACNA1A, KIAA0319L, PHKB, ARRDC4, ATP2B1, PURA, ZBTB35, SCN9A, VHL, RARA, ZDHHC7, PDZK1IP1, PRRC2B, TMEM192, ZNF528, TRIM25

Column: pcbi.1010761.s009.xlsx-Fib_GEMs-V824
Genes (17): HELZ2, KCNA3, VPS33B, ECD, NISCH, FBXL3, G2E3, ZNF267, ZNF638, ITPRID2, FAM199X, FBXO21, ZNF467, DGCR2, SLC2A6, PAGE2, TCP11L2

Column: pcbi.1010761.s009.xlsx-Fib_GEMs-V825
Genes (18): BCL3, HPS4, CREM, SLC25A26, ITPRID2, PIGA, CUX1, SLC39A10, ZNF563, TPK1, DYNC2I1, NXPE3, CD226, TIRAP, RNF216, PRDM15, YOD1, PYHIN1

Column: pcbi.1010761.s009.xlsx-Fib_GEMs-V826
Genes (18): ING3, TNFSF13B, ZMYM5, PLAC8, SCO2, IRF2BPL, ZBTB44, SLC25A24, ARMCX5, STC1, TBCCD1, RNF6, NUDT16, C2CD3, PANK2, SENP7, RAD17, IRAK1

Column: pcbi.1010761.s009.xlsx-Fib_GEMs-V827
Genes (17): ARHGAP35, STK38, LPAR2, KLHL36, PRR5, GAPT, TPM1, PLPPR2, SETD6, RIT1, FOXO1, TMEM200A, TAF3, SLX4, CAPN12, MAGIX, IL33

Column: pcbi.1010761.s009.xlsx-Fib_GEMs-V828
Genes (15): ZNF217, SLC71A2, PLPP5, RECK, CAPN7, CD101, TRIM21, FCRLB, DUSP4, NPEPPS, CCL4L2, PIK3C3, CREM, STS, S100A7

Column: pcbi.1010761.s009.xlsx-Fib_GEMs-V829
Genes (18): ZMAT1, LIF, BACH1, IL1RAP, ZSCAN5A, C1orf174, METRNL, RFTN1, ADGRL4, MATN3, POM121C, SLC71A2, MTMR9, NOCT, CFH, NFIL3, N4BP1, DOK3

Column: pcbi.1010761.s009.xlsx-Fib_GEMs-V830
Genes (18): TOB2, EXOSC6, DCP1A, B3GNT2, CSTA, ZNF8, ADAT1, PPP1R9B, UBA1, GRK3, RHOT1, SETBP1, PCDH9, ASPM, RAB4B, USP9X, KDM6B, MAP4K5

Column: pcbi.1010761.s009.xlsx-Fib_GEMs-V831
Genes (17): ARIH1, RGS4, NPRL3, TNFRSF10D, CTC1, MAN2A1, ACTA1, EGR1, HSPA2, MAD2L1, SBNO1, NR4A1, EME2, GZMB, PRKD3, GOLPH3, CDC42EP4

Column: pcbi.1010761.s009.xlsx-Fib_GEMs-V832
Genes (17): ZNF514, ESYT2, ZNF451, MAP3K3, CDK11B, IRF9, PTX3, NID1, TRMT6, PIGA, TSPYL2, SNAPC1, PDS5A, MRGPRF, GTF2IRD2, NAP1L3, EPB41

Column: pcbi.1010761.s009.xlsx-Fib_GEMs-V833
Genes (18): XRN1, KRIT1, SLC9B1, PCNA, HILPDA, AKAP17A, IKBKB, MAML3, C5orf22, ARHGAP1, PBRM1, SKIC3, QTGAL, HSH2D, BMPR2, HSPBAP1, ARK2C, CASP10

Column: pcbi.1010761.s009.xlsx-Fib_GEMs-V834
Genes (18): DUOXA2, SSBP2, ARL4A, APOBEC3D, PHKG1, PPP3R1, DUSP18, MEF2D, CLEC16A, CHORDC1, OAS3, MYLIP, THADA, GALNT7, ZNF92, PDPR, CPVL, TNFAIP2

Column: pcbi.1010761.s009.xlsx-Fib_GEMs-V835
Genes (18): SH2D3A, SMARCC2, ZNF517, UBXN2A, CCR7, PPFIA1, HECTD4, NEU3, TMEM170A, KCNJ2, EIF5A2, RGS2, ZNF606, RNF214, UBA1, OGFRL1, ABCD4, EGR1

Column: pcbi.1010761.s009.xlsx-Fib_GEMs-V836
Genes (17): CHST15, TBC1D14, ADAM19, RAB5B, SLC2A4RG, AP1G2, CEP128, CBX4, C19orf47, OGT, SLC7A11, CCDC180, SERPINF1, POFUT2, SCN9A, BLOC1S6, ZNF638

Column: pcbi.1010761.s009.xlsx-Fib_GEMs-V837
Genes (19): QTGAL, DYRK1B, H2AC25, PAK1, RCAN1, MTM1, DIRAS3, RASA2, STXBP6, IER5L, DTNBP1, ZNF626, NBN, SUSD1, AHCYL2, PRKAR2A, HYCC1, CSTF2T, EVI5

Column: pcbi.1010761.s009.xlsx-Fib_GEMs-V838
Genes (17): STIM2, ZNF316, URI1, AMMECR1, ANKRD36, TET3, CSNK2A2, MBOAT7, CFAP410, CFP, OPA1, FCGR3A, ZNF761, F2R, SPOPL, NR3C1, TMEM154

Column: pcbi.1010761.s009.xlsx-Fib_GEMs-V839
Genes (17): MYLK, PDGFRA, SNAPC1, KCNMB3, RCBTB2, TRIM46, GATAD1, BCKDHA, DPP8, ANKS3, TUG1, NR3C1, JAG2, KDM6B, KANSL3, ARHGAP18, ARID4A

Column: pcbi.1010761.s009.xlsx-Fib_GEMs-V840
Genes (17): SERINC2, FABP3, NBR1, LGALS8, ITCH, BLTP3B, SLC20A1, VPS36, RNF113A, ACAA2, ABHD2, ALPK1, DNAJC27, GABARAP, GPR155, GMIP, ASB2

Column: pcbi.1010761.s009.xlsx-Fib_GEMs-V841
Genes (17): ARHGEF26, ARHGAP18, ATP2A3, TTPAL, MRPL1, THBS2, DAPK2, BORCS6, GNB5, SAMD4A, CHORDC1, ZNF700, RUNDC1, DLG1, MAPK14, SCAMP1, ARID3A

Column: pcbi.1010761.s009.xlsx-Fib_GEMs-V842
Genes (16): LRRC8C, AMPD2, SIPA1L3, H2BC21, UCN, RSAD2, CTBP2, HSPA1L, POM121C, TSPAN5, MAGT1, PPP1R15B, KRTDAP, BDKRB2, ITPRID2, KIR2DL4

Column: pcbi.1010761.s009.xlsx-Fib_GEMs-V843
Genes (15): COLEC12, GDPD5, MBD2, SLFN11, RABGAP1, ZCCHC3, C1S, H4C5, RUNDC1, KICS2, MED14, RAB9A, RAD9A, LPIN2, SPMIP4

Column: pcbi.1010761.s009.xlsx-Fib_GEMs-V844
Genes (16): USP33, MEST, SOAT1, STRN, TMEM88, FOXO1, SESTD1, HERC4, AKAP8L, NINL, BAHD1, ATE1, PASK, CYP3A5, BICC1, CRYZL1

Column: pcbi.1010761.s009.xlsx-Fib_GEMs-V845
Genes (16): PGF, PGBD2, ARID3B, RNF122, CCDC14, RAB21, RPRD1A, MAP3K7, RASA4, MALT1, ZCWPW1, PBXIP1, ZNF766, ASRGL1, ZNF592, PREPL

Column: pcbi.1010761.s009.xlsx-Fib_GEMs-V846
Genes (17): CLASRP, ZBTB39, BHLHE40, MED17, VCPKMT, RHBDF2, CCAR2, MEF2D, FBXO9, COCH, NF1, SNX14, UBE4A, NCK2, CNTRL, GRK5, PTGDR

Column: pcbi.1010761.s009.xlsx-Fib_GEMs-V847
Genes (18): SERPINE2, TTC12, ASGR2, ADAMTS10, RAB9A, PRKAG2, ERCC5, KLHL2, FNIP2, FRMD4A, GPX2, ECM1, RRAD, USP4, TSLIG3C, ATOSA, HRH2, PDZK1IP1

Column: pcbi.1010761.s009.xlsx-Fib_GEMs-V848
Genes (17): ATP8B4, POLG2, LIX1L, CD79B, TBK1, PCNX2, ANKRD36, S100A8, MROH1, MTHFR, RAB21, TK1, SGSH, DYRK1B, HBEGF, CCNK, MBD2

Column: pcbi.1010761.s009.xlsx-Fib_GEMs-V849
Genes (15): ERCC6, AKAP10, TMX3, LRG1, MTREX, ICE2, RBM26, LYSMD3, RAPGEF1, RP9, APH1B, CC2D1A, ZBTB35, FBF1, CCNG2

Column: pcbi.1010761.s009.xlsx-Fib_GEMs-V850
Genes (18): TCEANC, PLA2G6, KLRB1, WDR26, BAHD1, MAP7D3, LSM14B, CCDC57, ARRDC2, LILRB3, CD200, LYPLAL1, SP140L, TENT4B, THAP2, RHBDF2, ZNF7, DUSP16

Column: pcbi.1010761.s009.xlsx-Fib_GEMs-V851
Genes (15): HNRNPLL, HLX, USP47, PRR12, P4HA2, EPC2, AP3M2, SNX27, FGD3, RASSF6, ANKRD17, ZFX, PPP6R1, CAPN12, PPP6R2

Column: pcbi.1010761.s009.xlsx-Fib_GEMs-V852
Genes (17): RFX2, UBE4B, DGAT2, ZDHHC6, CD59, COL13A1, TIFA, TLE4, MIB1, KLRD1, TNRC18, FBXL3, RAB2B, URI1, TMEM267, FAM53B, ABCB4

Column: pcbi.1010761.s009.xlsx-Fib_GEMs-V853
Genes (17): CPQ, PTN, COL9A3, PPP6R3, PLCB2, USP9Y, UMAD1, GTPBP2, DHX40, WDR11, ZFR, CARF, ZBED6, PDPK1, LARP4B, PPP1R15B, HNMT

Column: pcbi.1010761.s009.xlsx-Fib_GEMs-V854
Genes (17): RLF, SNX13, PRR14, ATXN2, PLB1, GDPD5, PIGB, PRKD3, FYRD1, CENPM, TSGA10, AKTIP, ZSWIM8, MITF, IGFBP3, MYL5, MT1M

Column: pcbi.1010761.s009.xlsx-Fib_GEMs-V855
Genes (18): ZBTB49, LIMS2, ARIH1, GTF2H2, LENG1, DIP2B, ICOS, ECD, EGLN3, SIMC1, FOXK2, TYW5, FBXW11, DNAH1, MXRA8, GTF2B, DNAAF9, BBS2

Column: pcbi.1010761.s009.xlsx-Fib_GEMs-V856
Genes (18): PDE1B, NRL, CHERP, DNAAF2, ATF5, DYNLL2, PLA2G6, UBR4, SERPINB3, CXCL3, CHSY1, MORN3, NKAPD1, DPF2, SETD1A, KLF11, PIK3CB, SLC9A9

Column: pcbi.1010761.s009.xlsx-Fib_GEMs-V857
Genes (18): APLN, ASNS, CXXC5, CMIP, STARD9, RLN2, ZNF573, SPTSSB, CNST, RFX3, IL18R1, KLF10, TNFSF12, ZNF891, USE1, GADD45G, PLA2G6, KLHL2

Column: pcbi.1010761.s009.xlsx-Fib_GEMs-V858
Genes (19): METTL18, SLC37A3, PRKAA1, FAM217B, TMEM167B, ALOX5AP, PTAFR, CNOT9, VMO1, RARRES1, TAF3, JMY, LTN1, TAS2R4, KLF2, LYSMD3, TAF8, CEACAM6, PALMD

Column: pcbi.1010761.s009.xlsx-Fib_GEMs-V859
Genes (16): BRD10, DNAH1, MATN2, RGS4, ZNF677, GLCCI1, NCOA4, PLPP5, SCAF4, CASP2, RNF169, SYS1, OXR1, BAG3, SOAT1, ITGAX

Column: pcbi.1010761.s009.xlsx-Fib_GEMs-V860
Genes (16): OTUD1, FBXO32, FBXW11, IL1R2, MCRIP2, SRBD1, STAT2, HERC2, ID4, PTAFR, RIF1, VEZF1, RNF125, ZNF510, CNOT6, ZFP82

Column: pcbi.1010761.s009.xlsx-Fib_GEMs-V861
Genes (14): GPR137B, THAP5, GSE1, RND3, STAM, EGLN1, OLIG1, AMDHD2, EGR2, POFUT4, S1PR3, ZNF524, PIK3CA, SLC30A4

Column: pcbi.1010761.s009.xlsx-Fib_GEMs-V862
Genes (18): RPS6KB1, NUP98, PPP1R12B, MT1G, CEP57, HEMK1, TRIM23, BORCS6, UBR4, TNIK, LPCAT1, CWC22, H1-0, SEMA4F, CDH13, TMEM120A, HAGHL, FCER1G

Column: pcbi.1010761.s009.xlsx-Fib_GEMs-V863
Genes (17): RPS6KA3, SBNO1, APLNR, RANBP9, TRIM33, AKT3, ATG2B, MT1F, BROX, RAD51B, ATG16L1, SPSB2, TMEM40, DDX3Y, UBXN7, PIBF1, BBC3

Column: pcbi.1010761.s009.xlsx-Fib_GEMs-V864
Genes (17): STYX, CNOT10, ASPSCR1, AP4S1, RND1, SFI1, NAA25, TMEM88, ZNF484, SECTM1, UNK, BLVRB, HDAC7, EVI5, ZBED5, CHORDC1, EGFL7

Column: pcbi.1010761.s009.xlsx-Fib_GEMs-V865
Genes (18): PTPRG, SEMA3C, CUL3, SRD5A3, CDAN1, ZNF347, CHORDC1, FGD4, PNPLA8, ALOX5AP, RAB33B, ALG11, TTF1, OTUD7B, NUMA1, IL18R1, PRKCD, CTSB

Column: pcbi.1010761.s009.xlsx-Fib_GEMs-V866
Genes (18): ZSCAN25, XRN1, METTL3, UBE2G2, IL6, CCAR2, ADAT2, ARL17B, ZNF814, ENO2, CEP78, AHI1, CRADD, POLK, PFKFB4, SCRN2, PATJ, TNFSF12

Column: pcbi.1010761.s009.xlsx-Fib_GEMs-V867
Genes (17): DCP1A, GEMIN7, HERC4, ENC1, CAMTA2, TSPOAP1, HMGCS1, AKAP12, HECTD4, PDIK1L, MVD, CADM1, ZNF527, MEOX1, ATMIN, XPA, YPEL4

Column: pcbi.1010761.s009.xlsx-Fib_GEMs-V868
Genes (15): CYB561D2, CHST15, NUAK2, ZCCHC18, PHTF1, CKB, ZC2HC1C, RTP4, CYTH3, CEP126, NAA16, THUMPD1, CBX4, ELF4, PRKAA1

Column: pcbi.1010761.s009.xlsx-Fib_GEMs-V869
Genes (16): GTF2B, BCLAF3, CPD, PCIF1, COL13A1, IL6R, GPR132, TBC1D15, KLHL18, SLAIN1, HEATR5B, ZFR, CMTR2, CDADC1, CSNK2A2, UHRF2

Column: pcbi.1010761.s009.xlsx-Fib_GEMs-V870
Genes (16): ZNF675, SPTY2D1, NUDT7, GAPVD1, MID1IP1, ASRGL1, STAC3, ZNF74, EID3, NPLOC4, NAAA, HACD4, TMEM106B, SLFN12, PANK2, KDM7A

Column: pcbi.1010761.s009.xlsx-Fib_GEMs-V871
Genes (17): NR2C1, ELK4, APBB3, FMO4, MBTPS1, KCTD2, ZNF561, MTA2, FCER1G, SUPT6H, TOP2B, ACAA2, EPB41L3, EDNRB, NCF4, IFT38, JAK2

Column: pcbi.1010761.s009.xlsx-Fib_GEMs-V872
Genes (17): AKT2, REV3L, PYGO2, H4C8, SPAG9, NPAT, DMXL1, CNOT11, URGCP, ATXN2, NTNG2, LY75, PCED1B, ATP13A3, SYNJ1, BRD3, MLLT6

Column: pcbi.1010761.s009.xlsx-Fib_GEMs-V873
Genes (18): PCID2, RALGAPA2, PSMA6, MACC1, SFSWAP, ADHFE1, MAP3K10, MCRIP2, MYO1F, MDM4, SLC39A9, SYNJ2BP, DST, UHRF2, SS18L1, C12orf60, TCF7, MAD2L1

Column: pcbi.1010761.s009.xlsx-Fib_GEMs-V874
Genes (16): GPRASP1, PRKAA1, OTUD7A, SPOPL, CFL2, LGMN, SEC31B, SLC9A6, TMEM41B, RNF170, HEXIM1, MAP2K7, CNOT6, RPTOR, TARS3, MAN1A1

Column: pcbi.1010761.s009.xlsx-Fib_GEMs-V875
Genes (17): PRKAB2, PMS1, TMEM144, FBXO41, CNBD2, GNAQ, SIN3A, SERPINB8, STMN3, LCOR, SNCA, ZNF641, LENG8, ATP6V0A1, ATM, DUSP28, THAP7

Column: pcbi.1010761.s009.xlsx-Fib_GEMs-V876
Genes (17): PRR14, SUGP2, ZNF493, LRRC75A, PFN2, KCTD18, PIDD1, MID1IP1, CSGALNACT2, TMEM62, SETX, CISH, ATG13, ZNF100, EREG, B3GNT2, PDP1

Column: pcbi.1010761.s009.xlsx-Fib_GEMs-V877
Genes (16): ADAMTS6, CFAP20, LAIR1, POLR3E, CAMK1D, SCYL2, KRI1, CRCP, TMEM107, H4C8, FHL1, RPAP1, KRT15, PRKAR2A, VNN1, RGCC

Column: pcbi.1010761.s009.xlsx-Fib_GEMs-V878
Genes (17): ASXL1, PIEZO1, ANKZF1, ELN, CARNS1, SAMD1, COCH, DYRK1B, ZNF76, POGZ, TASOR, ZCCHC7, SUSD6, RBM22, YTHDF3, WWP1, CPSF2

Column: pcbi.1010761.s009.xlsx-Fib_GEMs-V879
Genes (18): MMP25, TTLL4, RP9, ZNF345, EGR2, ACSL1, ANO9, RAB21, ITPKB, OCEL1, BEX2, PCSK5, RNF39, PAN3, SF3A1, THAP7, MDM2, TBPL1

Column: pcbi.1010761.s009.xlsx-Fib_GEMs-V880
Genes (18): ZNF211, SLC16A10, TRMT10C, AKAP8L, NAALADL1, GAN, TAGAP, CITED2, EXOG, STK24, MKNK1, ZZEF1, NRROS, SF3A1, DOCK10, NGDN, ZKSCAN8, TNFRSF4

Column: pcbi.1010761.s009.xlsx-Fib_GEMs-V881
Genes (18): MYC, MLLT11, URI1, TRPS1, VNN1, PPM1M, PRKAA1, NOCT, SPOPL, BBIP1, FAM110A, STK38L, LY6D, STAG3, B4GALT1, LRRC28, SLC30A7, CCSAP

Column: pcbi.1010761.s009.xlsx-Fib_GEMs-V882
Genes (16): APOL2, NEK7, SETD5, ELK4, ZNF527, STK38L, CD200, LTA4H, NME8, SCX, SCAMP4, FBXO11, RBM12, WDSUB1, FAM76B, AASDH

Column: pcbi.1010761.s009.xlsx-Fib_GEMs-V883
Genes (17): SGF29, PHC3, IFITM3, APOL3, TMEM106B, CMIP, PKN2, STAM2, CRYZL1, UNC119, LRP2BP, FAM184B, PTAR1, ZNF784, CLDN1, ZNF426, GPR82

Column: pcbi.1010761.s009.xlsx-Fib_GEMs-V884
Genes (17): MTO1, XRN1, SF3B3, CABP4, FLCN, SIN3A, AQR, FKBP4, TBC1D5, STRN3, PFKFB4, EBLN2, HMGB2, RBM26, RGPD5, SLC20A1, USP22

Column: pcbi.1010761.s009.xlsx-Fib_GEMs-V885
Genes (17): USP6, POMC, MMP17, MRPS31, KLHL12, STK36, TSHZ1, TMEM143, PDE7B, CHCHD6, ZC3H7A, VEZF1, RBP5, BRICD5, LTN1, MKNK1, MAPKAPK2

Column: pcbi.1010761.s009.xlsx-Fib_GEMs-V886
Genes (16): ALS2, FCF1, GALT, TENT2, OAS2, ZFC3H1, MMP9, PLEKHN1, ANKRD35, ACTG2, NKD2, PPP2R5A, HEG1, PLOD2, HERC4, CPT1A

Column: pcbi.1010761.s009.xlsx-Fib_GEMs-V887
Genes (17): RNF125, PPM1F, PGD, TCOF1, EPG5, ZNF524, FPR3, SLFN11, STK38, NUP153, CTCF, PARP16, SLC16A10, HEG1, PRPF18, TBKBP1, GNLY

Column: pcbi.1010761.s009.xlsx-Fib_GEMs-V888
Genes (19): ZNF726, DGKE, FBXW7, TMEM181, SMNDC1, QPCT, VWA1, KRIT1, THBS4, SLC35E2B, RLF, PATJ, SLC25A40, NAIP, DHX40, RGS18, CCDC28A, HOMER1, ATF3

Column: pcbi.1010761.s009.xlsx-Fib_GEMs-V889
Genes (15): YJU2B, PLEKHA1, KAT2B, TNRC18, RNF141, THAP5, NPIPB5, ATF7IP, EPS8, MMRN1, CENPL, VPS36, RAB3GAP1, MPZL2, RNF220

Column: pcbi.1010761.s009.xlsx-Fib_GEMs-V890
Genes (16): CPNE7, FLVCR1, PAEP, SFR1, MPRIP, ZNF281, KLHDC1, PITPNC1, TNRC6A, NLRC5, SMC1A, CWC22, C3orf38, ARMC8, MTMR1, ZNF319

Column: pcbi.1010761.s009.xlsx-Fib_GEMs-V891
Genes (15): ULK3, CTCF, KCTD21, SLC6A6, PRRC2A, NEK5, DNAAF9, CUL3, GATAD2B, MLLT6, LDLRAD4, PUS10, CLASRP, ELK4, HEY1

Column: pcbi.1010761.s009.xlsx-Fib_GEMs-V892
Genes (18): SEC24D, ZMAT1, UBE2V1, ZNF703, SEC24B, VEZF1, CHSY1, PURA, DAB2, ZNF800, TIPE2, MBOAT7, CD2, GALNT10, BEND7, MDM4, PPM1N, ZNF440

Column: pcbi.1010761.s009.xlsx-Fib_GEMs-V893
Genes (17): VPS13D, PRKAA1, ATXN7L1, C6orf47, SPAG9, ARMC5, ATP10D, PTPRN2, ZFYVE27, SLC15A4, DCN, DOP1B, YOD1, TMCC1, ZFX, ITPRIP, PPWD1

Column: pcbi.1010761.s009.xlsx-Fib_GEMs-V894
Genes (19): BCOR, SCX, GNAQ, S100A8, APBB1, PI4KB, INPP5B, KDM6B, FHL1, FBXO48, KDM7A, MDFIC, UBXN2B, LPIN2, TMEM140, IFI44, PGBD4, ZXDC, CD80

Column: pcbi.1010761.s009.xlsx-Fib_GEMs-V895
Genes (16): FRAT1, RBM15, HIP1, POLR1F, C2CD5, STMN3, TNFRSF10D, PLPPR2, ITPKB, C5AR2, ADNP, CAMK1D, CD101, ALKBH6, RPS3A, EDEM3

Column: pcbi.1010761.s009.xlsx-Fib_GEMs-V896
Genes (15): TBC1D20, SGMS1, TTYH3, HUS1, MCM3, A2ML1, MIDN, SRRT, DGKH, MUC1, NCOA2, AGAP6, IGF2, NRF1, STAT2

Column: pcbi.1010761.s009.xlsx-Fib_GEMs-V897
Genes (17): AOPEP, DNAH1, CES2, RANGRF, CYB5R1, KSR1, TMEM60, NSMAF, EP400, LLGL2, IRAK3, TRIM41, IREB2, MIDEAS, SERPINF1, DTX3L, CA2

Column: pcbi.1010761.s009.xlsx-Fib_GEMs-V898
Genes (15): ACADSB, STK39, KLHL8, AFTPH, PCGF3, IFI44L, CD34, ADM, SLC25A26, SCYL2, FGF7, CRADD, TBK1, TBC1D10B, ZC3H18

Column: pcbi.1010761.s009.xlsx-Fib_GEMs-V899
Genes (17): DDX19A, H1-4, YPEL2, NIN, ZNF528, ZNF227, ATP9B, LETM2, CEACAM6, PPIF, UACA, ZKSCAN1, ZNF577, HUWE1, DHX40, HPS1, POLL

Column: pcbi.1010761.s009.xlsx-Fib_GEMs-V900
Genes (18): TBK1, JAZF1, NR1D2, DIDO1, GTF2H2, ZSCAN5A, ECD, SGMS2, TSC2, ZSCAN12, MMRN1, PLEKHA1, MFHAS1, BCL3, SLC8B1, APOBEC3F, ELK3, ACOT7

Column: pcbi.1010761.s009.xlsx-Fib_GEMs-V901
Genes (19): CALCOCO1, ZBTB7B, UBQLN2, CRACR2A, TMEM127, ZBTB21, ZBTB37, ZNF77, TMEM106A, WWC3, ZNF75A, CCL19, MACIR, PRR5L, NUP160, ORC4, LIMS2, RFFL, ZNF524

Column: pcbi.1010761.s009.xlsx-Fib_GEMs-V902
Genes (16): PAQR8, FBRSL1, AKT3, CLOCK, SAMD8, ANKH, PCMTD2, RELL2, ZNF48, RPL23A, TUBB2A, ABAT, ABCC10, SP3, AXIN1, TNFRSF21

Column: pcbi.1010761.s009.xlsx-Fib_GEMs-V903
Genes (16): PRMT2IP, IQCN, APOA1, PBX3, TCEANC2, SKI, HHEX, NAP1L5, DNAJC5, NKAPD1, STK24, MT1F, MIEF1, CXCL10, TFF3, FAAP100

Column: pcbi.1010761.s009.xlsx-Fib_GEMs-V904
Genes (17): ARIH2, ZNF480, LRRC69, AKAP11, USP12, KMT5B, PELI2, FOXO1, LIN37, NGLY1, ALG12, SCN1B, BBS2, CLSTN1, YPEL1, GNG7, DOCK9

Column: pcbi.1010761.s009.xlsx-Fib_GEMs-V905
Genes (17): KIAA1958, XRCC4, HSPA1L, ADAT1, GON4L, TPCN1, NSUN6, TRANK1, SYK, MT1G, OLFM2, EFHC1, STRN4, RELCH, PTCH1, RHBDF2, HUS1

Column: pcbi.1010761.s009.xlsx-Fib_GEMs-V906
Genes (19): TOP2B, GPR146, NAPB, SYS1, RXRB, ERGIC1, CACNA1A, ESYT2, SLC38A10, EPC2, ASNS, SYNPO2, PDZD8, HUWE1, BCAS4, ZNF569, PRH1, LMTK3, ZMYM6

Column: pcbi.1010761.s009.xlsx-Fib_GEMs-V907
Genes (19): CUL2, TMEM116, GSK3B, AUTS2, MPP1, DYNLL2, D2HGDH, RDH13, FAAP100, PSMA6, ZFAND2A, OPA1, PAQR6, PIK3C2A, CCDC152, QTGAL, SYNJ1, KLHL28, ATG13

Column: pcbi.1010761.s009.xlsx-Fib_GEMs-V908
Genes (18): CNOT9, METTL22, DHX38, SLCO3A1, DDX51, PIK3C2B, ZNF615, TRPV2, MEF2A, IPO8, ZNF587B, CEACAM6, GPATCH2L, ZNF440, CD40, RGS14, ZFP82, XPA

Column: pcbi.1010761.s009.xlsx-Fib_GEMs-V909
Genes (17): EDN2, RANGRF, COL6A1, PIEZO2, C1orf174, CYSLTR2, TCTA, POLR2J2, TNFAIP3, CRYZL1, DGKA, EMILIN1, TRANK1, METTL17, IPO8, SGSM3, SNAP47

Column: pcbi.1010761.s009.xlsx-Fib_GEMs-V910
Genes (17): RNF146, ZFHX3, TBC1D4, SAMD4A, PDGFA, HIC2, HCAR2, NTNG2, MX2, LRRC2, SPNS3, CGRRF1, UBE2Q1, CCDC18, LHFPL6, PRR12, ZNF680

Column: pcbi.1010761.s009.xlsx-Fib_GEMs-V911
Genes (16): SLC25A38, LETMD1, EFR3A, GAS1, BBIP1, JMJD6, ARHGEF6, MLLT11, RPRD1A, SRGAP3, LSR, STX1A, ASCL2, ZNF701, TCN2, PUM2

Column: pcbi.1010761.s009.xlsx-Fib_GEMs-V912
Genes (17): CUL2, WDR82, KIF22, CHD7, TMEM60, KLF2, TOGARAM1, COL12A1, CHFR, TRIM5, SCAPER, ATP6V1E2, BTK, JCHAIN, H2AC8, SLC2A1, RAP2C

Column: pcbi.1010761.s009.xlsx-Fib_GEMs-V913
Genes (16): SMNDC1, GRAMD4, EIF5AL1, AKTIP, LRRC58, EHBP1L1, LPCAT1, SEMA6A, FILIP1, RECQL, BRF1, LTN1, CD86, ATR, AP1AR, CD4

Column: pcbi.1010761.s009.xlsx-Fib_GEMs-V914
Genes (15): SLC30A7, UNK, SLC17A5, TOGARAM1, SCPEP1, UBE2G2, NECAP1, CFL2, ERGIC1, CEP170, DUSP22, ATG14, ETNK1, NCOA2, IGFLR1

Column: pcbi.1010761.s009.xlsx-Fib_GEMs-V915
Genes (17): RELN, GSTM3, TTC13, TRMT13, ACE, ZNF350, FMR1, MIIP, AP3M1, PXN, USP18, ZNF606, FHOD1, BRD3, TNFRSF10A, KHDC4, B3GNT7

Column: pcbi.1010761.s009.xlsx-Fib_GEMs-V916
Genes (14): CHRNA1, ZCCHC10, PLPP1, SHISA2, SLAIN1, ASB7, DICER1, SENP5, NRAS, ACACB, FAM8A1, SPEN, C11orf71, RLF

Column: pcbi.1010761.s009.xlsx-Fib_GEMs-V917
Genes (14): UIMC1, DTX3, EXOSC6, ADNP, ZBED5, POFUT2, STAC3, TNKS2, HERC5, NRIP1, NFIL3, STRADA, CUL5, GATD3

Column: pcbi.1010761.s009.xlsx-Fib_GEMs-V918
Genes (15): CREB1, ZBED6, CLK4, KCTD21, TYW1B, NPPC, FES, KRT15, STX16, ETV6, SERPINB8, CLDN10, WIPF2, TBPL1, LRIF1

Column: pcbi.1010761.s009.xlsx-Fib_GEMs-V919
Genes (17): TRIM4, ABHD14A, ISG20L2, AP1S2, XPO4, CORO7, KIDINS220, MRPL10, ID2, LYRM7, LYNX1, IL6, S100PBP, TSC1, MON2, USP20, SUMO4

Column: pcbi.1010761.s009.xlsx-Fib_GEMs-V920
Genes (17): ICE2, EGLN1, ZNF121, PCSK1N, AKT2, ZC3H7A, TTLL4, WHAMM, DIRAS3, ZNF552, SAMD10, ZKSCAN2, ARMCX3, HIVEP2, TMEM167B, NBPF14, TMEM158

Column: pcbi.1010761.s009.xlsx-Fib_GEMs-V921
Genes (19): HCFC2, AKAP11, ZNF573, SNX27, SCO2, CAPS, SENP5, CYP1B1, TBC1D15, DNAAF2, CFP, GSR, ARK2C, TYMS, MTA2, NPDC1, TRIP12, TMEM106A, FAM91A1

Column: pcbi.1010761.s009.xlsx-Fib_GEMs-V922
Genes (18): MROH8, TSLIG3C, KRIT1, MYBL2, VHL, RMND5A, HNRNPUL2, MYCL, IDNK, ZNF766, TRIM33, ARHGEF2, RNF111, SETD7, HGS, CTCF, STXBP5, NUDT16

Column: pcbi.1010761.s009.xlsx-Fib_GEMs-V923
Genes (18): PPP1R12B, CNOT4, F2R, MCPH1, GABPB2, SLC2A6, POMC, ZDHHC7, NAB1, PRR14, F8A1, CCDC80, KLF8, MALL, XPO1, AREL1, FAM76A, C10orf95

Column: pcbi.1010761.s009.xlsx-Fib_GEMs-V924
Genes (17): ARID1B, ARHGAP1, TRIM41, CCDC186, PEX26, STIM2, TOR1AIP2, NFATC2IP, GARIN2, ULK2, CCDC174, VPS26B, ZNF274, VPS33B, RPUSD2, SAP30, POC5

Column: pcbi.1010761.s009.xlsx-Fib_GEMs-V925
Genes (18): EXOC4, USP10, ABHD17A, GPRASP1, SAMD9L, FOXK2, CATSPER2, AEBP2, LMNB1, RPGR, WIPF2, MAGEE1, ZNF217, AKAP8L, SETD7, MTMR6, CACNA2D4, GON4L

Column: pcbi.1010761.s009.xlsx-Fib_GEMs-V926
Genes (18): PTPRG, ZDHHC7, KLF8, HUWE1, CUX1, IFIT5, CADM1, ANK3, ZMIZ1, CDK12, GTF2H2, PRPF18, HDIP1, ZNF844, RNF146, EAF2, NAIP, FAM91A1

Column: pcbi.1010761.s009.xlsx-Fib_GEMs-V927
Genes (17): ZFYVE28, H2AC8, JOSD1, QRICH1, STXBP3, C21orf91, CPNE8, ZNF83, RRAGB, GKAP1, PER1, PKN2, FHIT, RANBP2, FCSK, SLC2A6, RTP4

Column: pcbi.1010761.s009.xlsx-Fib_GEMs-V928
Genes (18): MEF2D, DUSP6, SLC7A6OS, CTBP1, INPP5A, SSBP3, SNX9, TK2, RESF1, MLYCD, TSLIG3B, SLC33A1, AGAP4, NECTIN2, SF3B3, KRT86, FAM13A, TYW1B

Column: pcbi.1010761.s009.xlsx-Fib_GEMs-V929
Genes (17): HMG20A, MAP1B, NGDN, PRCD, SOX2, DDX60L, POMC, PLEKHO2, TRAK2, ZCCHC10, PIK3R1, F13A1, NBPF3, MAGIX, LYL1, ENPP5, SFXN3

Column: pcbi.1010761.s009.xlsx-Fib_GEMs-V930
Genes (17): NGLY1, C19orf47, GPR82, THAP7, USPL1, TENT2, ANKRD36C, MPRIP, UBASH3B, PGPEP1, PLPP1, TSPAN2, FOXK1, ATF7IP, PPP2R5E, HNRNPUL2, EPHA2

Column: pcbi.1010761.s009.xlsx-Fib_GEMs-V931
Genes (19): KLHL28, VPS45, ERGIC1, GTF3C1, PIDD1, UBE2W, CD163, AGER, CXCL13, KCNJ2, BRD10, STK24, BEX3, SYTL3, BLTP3B, LRP3, IRF2BP2, CRCP, TAF3

Column: pcbi.1010761.s009.xlsx-Fib_GEMs-V932
Genes (16): STRADB, BAZ2B, CUTC, EZH1, UBR5, ZNF487, CCDC18, SSH1, EVI5, HFE, CCDC126, STRADA, RNF6, IL10RA, PGGHG, COG8

Column: pcbi.1010761.s009.xlsx-Fib_GEMs-V933
Genes (19): PREPL, ERN1, EXOSC6, RABL2A, RCOR1, TK1, AGGF1, PPP1R16B, WAPL, ZBED6, NBPF10, SMARCC2, PLA2G7, VPS11, NECTIN2, CCNL2, PEX6, ZBED4, KLHL8

Column: pcbi.1010761.s009.xlsx-Fib_GEMs-V934
Genes (18): AP1G2, KLHL26, ZFPM1, PTGES, ENPP2, MAD2L1, CEBPB, SMIM14, NAA30, ZFP30, DYNLL2, SLC25A53, ZCCHC7, WIPF2, TMEM40, MFSD11, PDE4D, NPIPB4

Column: pcbi.1010761.s009.xlsx-Fib_GEMs-V935
Genes (15): ADAM15, SF3A1, ZDHHC7, ST3GAL1, RUNX2, VPS26B, DHFR2, ADNP2, SULF1, HIPK1, GDF15, RANGRF, CCP110, TOR1AIP2, DYSF

Column: pcbi.1010761.s009.xlsx-Fib_GEMs-V936
Genes (17): PITPNC1, SLF1, PLXND1, LAMC1, SUPT6H, CEP290, LRCH3, LCOR, RINL, XPO4, MLLT10, GABRP, TWIST2, CBL, GMCL1, KHDC4, KIF13B

Column: pcbi.1010761.s009.xlsx-Fib_GEMs-V937
Genes (17): CACNA2D4, TCF7, ZMAT1, GALNT1, NCOA4, GON4L, MLH3, POC5, ACTC1, PEAR1, SUSD6, STX3, MED26, ETV6, WASHC2C, AZI2, MED1

Column: pcbi.1010761.s009.xlsx-Fib_GEMs-V938
Genes (18): SYNJ2BP, ZDHHC1, RAB3GAP2, ATP6V1B2, ARRDC4, UGDH, KPNA2, TRIM35, HSPA1L, SWAP70, URI1, CENPW, MDM4, TSPAN32, ZNF500, DGCR2, MS4A4A, RFXAP

Column: pcbi.1010761.s009.xlsx-Fib_GEMs-V939
Genes (16): CREB1, ATXN2, ZEB1, ZNF181, PTPN9, CMC1, ENO3, BBIP1, SAMD8, RAB3D, AKAP12, SLC25A20, OSBPL5, STAM, PIAS2, ANKHD1

Column: pcbi.1010761.s009.xlsx-Fib_GEMs-V940
Genes (16): FAM53C, LRP1, PHC3, WWTR1, NPW, UBR5, ARID4A, TUT1, ARHGAP18, UBE2Q1, KDM2B, BAHD1, AGL, OSBPL7, ARRDC2, NEDD1

Column: pcbi.1010761.s009.xlsx-Fib_GEMs-V941
Genes (18): FES, OSGEPL1, FBXL5, RSKR, TPP2, MEX3C, PPP2R5E, ZNF397, SYNJ1, KRT1, KBTBD2, STARD3, P2RY14, S100A8, ZNF665, STEAP2, MED15, NBPF20

Column: pcbi.1010761.s009.xlsx-Fib_GEMs-V942
Genes (16): C5orf22, MORN3, GLE1, CHMP7, ARHGAP18, CTBP2, RPRD1A, ALG11, ZNF557, KIAA0232, HGSNAT, ZNF420, S100A8, TMEM120B, IDO1, SAA2

Column: pcbi.1010761.s009.xlsx-Fib_GEMs-V943
Genes (17): ITFG2, FAM110A, RNF122, PRRC2B, C5orf63, SLC16A10, CUL5, STK32C, NIPBL, NBPF3, TLE4, ZNF395, ASPHD2, DYNC2I1, WDFY1, HEG1, PILRB

Column: pcbi.1010761.s009.xlsx-Fib_GEMs-V944
Genes (15): LY6K, TPRN, TNKS2, GPATCH2L, RBM34, SLAMF7, SC5D, STRN4, PAN3, PPP1R10, AGO1, NOL4L, RNFT1, COA6, RARA

Column: pcbi.1010761.s009.xlsx-Fib_GEMs-V945
Genes (15): AMFR, SAMD4A, RAMP3, DPY19L3, MARK2, ZNF16, CPEB4, INPP5K, BEND7, HSD11B1, PIEZO2, YBEY, CAAP1, MVD, SOCS1

Column: pcbi.1010761.s009.xlsx-Fib_GEMs-V946
Genes (17): FAM78A, CSTB, NCOA1, ITGAX, NCOA3, HSPBAP1, KIAA2013, FRMD8, ZNF493, ING3, FRAT1, ZCCHC18, BTG1, AP2B1, LRRC69, TMEM87B, IPO8

Column: pcbi.1010761.s009.xlsx-Fib_GEMs-V947
Genes (18): DFFB, CAMK2G, DYNLT2, USP9Y, BLTP3A, POFUT4, LRRC37B, EMB, ZNF665, CRYAB, RFX5, TNFRSF11B, TUBGCP6, CALCRL, EVI5, PEX1, ENDOV, IFRD1

Column: pcbi.1010761.s009.xlsx-Fib_GEMs-V948
Genes (18): PIP4P2, PDS5B, ZNF211, CNKSR3, UMAD1, INPP4A, SHPRH, ANGPT2, COL11A1, INTS8, NBPF11, TBXAS1, MCOLN1, CREBZF, WDSUB1, SLC37A3, PILRA, CBR4

Column: pcbi.1010761.s009.xlsx-Fib_GEMs-V949
Genes (18): ERN1, ZNF324, SNN, RBM15, C15orf40, GLYR1, RAB30, LRCOL1, SLC25A36, GMEB1, ZNF677, RPRD1A, ZMYM6, CEACAM1, FBXO9, ATXN7L3B, CMTR2, FPR3

Column: pcbi.1010761.s009.xlsx-Fib_GEMs-V950
Genes (14): NMT2, APPL1, ADA, TLE1, NACA2, LAMC2, TAB2, GAK, CAMK1, CDC42EP4, FABP5, COG5, RRP12, ATP13A2

Column: pcbi.1010761.s009.xlsx-Fib_GEMs-V951
Genes (18): DCP1A, EEF1G, FAM217B, PTPN9, TTC32, ZSCAN25, UBE2Q1, LRRC37A2, NTRK1, TRIOBP, IFT38, THUMPD1, CIART, CTBP2, ZNF708, MINDY2, INTS4, GCLM

Column: pcbi.1010761.s009.xlsx-Fib_GEMs-V952
Genes (15): KLF16, YPEL1, MTMR6, SENP6, PNP, SLC9A9, HRH2, TBCD, WDR82, TOP3B, INTS3, FBXO11, THAP12, COL15A1, FICD

Column: pcbi.1010761.s009.xlsx-Fib_GEMs-V953
Genes (19): KANSL1, SLC7A7, PDE12, MYOM2, CNOT6, CABIN1, AMIGO2, RFXAP, RNF214, SLFN12L, ODAD3, GPD2, PRKAA1, VWA5A, JOSD1, SESN3, USE1, H2BC21, MFHAS1

Column: pcbi.1010761.s009.xlsx-Fib_GEMs-V954
Genes (18): DGCR8, IRS2, SLF2, RBMXL1, ZNF677, NCBP3, ARHGAP17, RPS6KB1, ASXL1, ERMP1, ZNF524, SEC23IP, RESF1, SMKR1, NRP1, PTGER2, ASNSD1, SESN1

Column: pcbi.1010761.s009.xlsx-Fib_GEMs-V955
Genes (17): TNRC6A, RNF220, MAP1A, FNDC3A, SEPSECS, SNAI1, RNGTT, PPP2R5E, UNC119, PIP4P2, CCL3L3, LIMK1, TMEM100, MMD, AOPEP, ZBTB40, PTPRO

Column: pcbi.1010761.s009.xlsx-Fib_GEMs-V956
Genes (17): BTG2, H1-2, IFIT1, UBR4, ZNF44, KCNE4, MED23, RND3, MICU2, AMFR, DHX58, RNF130, KIF13B, CD34, ANKRD22, H4C5, DGCR6

Column: pcbi.1010761.s009.xlsx-Fib_GEMs-V957
Genes (17): RNF41, ZNF540, BACH1, SLC38A10, BEX5, DPP4, ARIH2, ATP8B2, PLAG1, SLC33A1, ECE1, HRH2, RRN3, RIPK3, SDC1, WDR44, GZF1

Column: pcbi.1010761.s009.xlsx-Fib_GEMs-V958
Genes (18): DGKD, SGSM1, SLK, UXS1, CCND2, PRR4, CYRIA, LRIG2, HSPA1B, SENP6, FBXL20, PARD6B, CCPG1, SLC40A1, NCOA3, OPA1, EXOC3, SETDB1

Column: pcbi.1010761.s009.xlsx-Fib_GEMs-V959
Genes (19): TMEM170B, MAGT1, GEMIN7, DNAH1, GPR35, VAMP4, ARHGAP11B, CHSY1, OASL, CXCL16, KRT8, H1-2, ARIH2, CD74, PECR, RAPGEF6, SLC26A2, ARL8B, VSIG1

Column: pcbi.1010761.s009.xlsx-Fib_GEMs-V960
Genes (15): ETFBKMT, VHL, SLC37A3, PAK1, IQSEC1, AGA, ZNF417, CNOT6, RBM47, EAF1, NPHP3, IL4R, VSIG1, VTI1A, CITED2

Column: pcbi.1010761.s009.xlsx-Fib_GEMs-V961
Genes (17): HCFC2, APH1B, MAN2B1, ABHD13, VSIG1, MARCKSL1, HIPK3, MAN2A1, PAK1, MAP3K5, ARHGEF37, ARRDC2, GRB10, MOSPD2, USP38, SPATA13, ATP13A2

Column: pcbi.1010761.s009.xlsx-Fib_GEMs-V962
Genes (16): FAM217B, DHX30, MKLN1, PUM1, ZMYM5, CCDC88A, DBF4B, FCER1G, ALDH3B1, CNOT4, PGD, ATP5MGL, CD96, CEP170, FBXL4, GMCL1

Column: pcbi.1010761.s009.xlsx-Fib_GEMs-V963
Genes (16): NUFIP2, CARNS1, KIFC2, ATG16L2, STAB1, PCNX4, TRMT1, IER5L, MBD2, RSAD1, ANAPC1, CPD, ZNF510, LARP4B, RNF14, CAMK4

Column: pcbi.1010761.s009.xlsx-Fib_GEMs-V964
Genes (17): SDC4, MON1B, ARHGEF26, TMEM120B, CASC3, FBXW4, AP5M1, FAR1, DCAF5, AGO3, FBLN7, DSTYK, LY6G5C, ESF1, MVD, TIAM1, AGO2

Column: pcbi.1010761.s009.xlsx-Fib_GEMs-V965
Genes (16): PTCD3, HSPA1B, CUL2, CHRNB1, ARID4A, JDP2, MAPK8IP3, ZBTB7B, MOAP1, KDM1B, ZNF721, DENND5A, RIGI, HEY1, MMEL1, C1S

Column: pcbi.1010761.s009.xlsx-Fib_GEMs-V966
Genes (14): TUBGCP5, TMTC1, DPT, MCM3, UBE2W, H4C8, TSGA10, TTF1, JADE1, RANBP9, CCDC71L, USP4, SLC40A1, LATS1

Column: pcbi.1010761.s009.xlsx-Fib_GEMs-V967
Genes (17): SELL, MBNL3, MED29, ESYT2, SNN, CAV2, FBRS, ATP5MGL, HNMT, CES1, ZNF678, MCM9, ADNP, ATP2A3, SMPD1, VPS11, FUT8

Column: pcbi.1010761.s009.xlsx-Fib_GEMs-V968
Genes (18): TMEM204, TTC31, IRAK3, HIC2, UPF3B, TNFRSF25, ABHD14A, APMAP, ACAT1, ZNF563, ABCB4, CREM, ZNF665, EPB41, PTPRG, ZNF7, SPEF2, TRIM35

Column: pcbi.1010761.s009.xlsx-Fib_GEMs-V969
Genes (18): NID1, TIGIT, VMAC, SCRN2, GAB3, PTGIR, TTLL4, DENND5A, SLC25A40, SMIM8, N4BP3, AFTPH, AMN1, COCH, BMI1, GALNT7, SEMA4F, ZDHHC21

Column: pcbi.1010761.s009.xlsx-Fib_GEMs-V970
Genes (17): PRPF39, RNFT1, TNXB, CD55, XPA, BEND7, PDGFA, TUBE1, FUT8, ACOX1, RREB1, KCNK5, EPHA2, YPEL2, LPGAT1, RIF1, VPS13C

Column: pcbi.1010761.s009.xlsx-Fib_GEMs-V971
Genes (17): SYMPK, ZFX, ZNF606, WIPF2, FBXL3, TOP2B, IQSEC1, ARHGEF11, MPPE1, UBLCP1, ARAP1, SECTM1, NEU1, DHX8, TBC1D31, TNK2, NR3C1

Column: pcbi.1010761.s009.xlsx-Fib_GEMs-V972
Genes (19): BEX5, ANKRD35, SOCS3, LAMC2, TNFRSF21, GLYR1, ZNF525, MED23, ORMDL3, HEXIM1, RAB5B, CCP110, PLAG1, FMR1, CST7, HCFC2, BCL2, CX3CR1, GTPBP1

Column: pcbi.1010761.s009.xlsx-Fib_GEMs-V973
Genes (16): FMOD, GALNT10, ZNF577, TCF7L2, CD2, GPR137B, BEX5, DLC1, PRKCD, QTGAL, INTS1, ZNF654, PUM2, B4GALT5, OXR1, CFD

Column: pcbi.1010761.s009.xlsx-Fib_GEMs-V974
Genes (15): METTL3, ZSCAN18, LIMA1, PHC3, STAT5A, RPL23A, TBPL1, POLI, THBS1, HBEGF, YPEL2, F3, LMBRD2, LTF, ZNFX1

Column: pcbi.1010761.s009.xlsx-Fib_GEMs-V975
Genes (17): ZNF83, RFXAP, VPS37B, P2RX1, CLK4, SELENOO, BCL3, NPEPPS, RTP4, PUS7L, ARID3A, WNT10A, WWC3, WDFY1, TLE3, NEO1, KMT5B
